Paper: PMC11102306
Source: Rummagene, which extracts columns of genes from supplementary tables. Genes are given as human symbols even where the study used another organism, and not in the table's order.

Column: v319.xml-Table_3-KnowledgeItem
Genes (6): KRT1, KRT3, KRT4, KRT5, KRT7, KRT9
